Paper: PMC10640762
Source: Rummagene, which extracts columns of genes from supplementary tables. Genes are given as human symbols even where the study used another organism, and not in the table's order.

Column: 13024_2023_Article_676.nxml--Locus
Caption: Although only roughly **1**  Mitochondria relevant PARK genesPARK1/4PARK2PARK6PARK7PARK8PARK9PARK15PARK17PARK22PARK23
Genes (9): ATP13A2, PRKN, PINK1, VPS35, CHCHD2, LRRK2, PARK7, VPS13C, FBXO7
